Paper: PMC13499505
Source: Rummagene, which extracts columns of genes from supplementary tables. Genes are given as human symbols even where the study used another organism, and not in the table's order.

Column: ACEL-25-e70683-s002.xlsx-Supplementary_File_2-Supplementary_File_2_List_of_genes_prioritized_by_the_RWR_model_when_top_50_000_gene-gene_interactions_are_retrained
Genes (1171): ACOT2 CYB561 POFUT2 NXPH4 TNIP2 FURIN TMEM45A AP2S1 CMC4 SMPDL3A SLC35E2B SRSF6 MAPKAPK5 MTRF1L SCRG1 PKM MAGEF1 C19orf25 S100A1 SLIRP SNRPD3 MUS81 POLR2L CCT6A SEC11A PCGF1 MRPL57 POLR3K PSMC4 TMEM60 MCRS1 CTHRC1 CHRNB1 NRBP1 MRFAP1L1 SEPHS2 ERBIN CIB2 POLR2E SYNGR1 ZMAT5 QTGAL PSMC2 ANXA1 TADA2A FHIT AP2M1 ASB8 NUPR2 PTS MRPS21 RPL23 CS TLN1 LY6E LMAN2 RAN CFAP68 COA5 MYDGF GOLGA7 CFAP298 FOXO4 STRAP MTFR1L RPL7A DYNLL1 MMADHC UBE2I RNPS1 RITA1 MED24 TMSB10 BCL7B TMEM50A INTS12 DECR1 ITPA BNIP2 IFT25 CHST12 STK40 HNRNPA1 CKS1B ANKRD10 TTC31 MRPL58 C3orf38 MECR LASP1NB NDN PGM1 DEGS1 MBD4 TM9SF1 LHPP PTTG1IP RNF11 ROBO3 CXCL16 NIPSNAP1 CD63 RPS27A PARP2 TADA3 ATAD3C AKT2 CLPTM1L B2M CCNQ NAPA CDKN2C RILP RTKN NAGPA POLR3GL PLAC9 SRP14 TMEM267 SUMO2 LCMT1 RPL13A RPP38 NUTF2 ACTR1B UQCC3 ATF4 EBP ACOT11 CD58 C22orf39 RIC8A UQCC4 KPTN HSPA2 SRM ACYP1 RND2 PNPLA4 MST1R IGFBP7 SELENOH TRAPPC2 MRRF GTF3A RGS14 ITM2A E4F1 SLC17A9 TUBA1B DNAJB6 AP3S1 RPS8 GNAS CHD6 NDUFAF8 TUG1 VMA22 CSPP1 AAK1 HADH COX17 MPC2 LASP1 PACRG SRP19 FKBP3 IFI27L1 ZDHHC7 POLR2H ATP1B2 TUBB2B PIP4K2C GTF2H5 ATOX1 EXOSC8 NFKB1 OXLD1 RBM5 CXCL14 VKORC1L1 SLC35B2 LSM3 IFT52 DEXI CTSL ARF1 RPS19BP1 LZIC ATXN10 RPL26 ARL8A RPA3 THAP4 ALB RPL32 ERMARD PYCR2 VPS26A NCOA3 SNRPD2 RPL15 SLC43A3 ADISSP NOP10 ATXN7L3 AIRIM MORN4 NSMCE4A C8orf76 HINT1 MYL12B TMEM80 YRDC GGPS1 HESX1 TAPBPL RPL19 PDE4A MRM2 PINLYP NMB CASP9 VOPP1 ASPRV1 MRPL13 PHYHD1 FAM229A COG7 COMT INVS ATP6AP2 CCDC90B ENTREP3 FN3KRP TRNP1 DAP TRIP6 GNPDA1 FUCA1 NDUFA7 ZNF70 DCTPP1 MTFMT THOC3 BDH2 ATP5MJ HNRNPK BST1 RPS4X COMMD1 MICOS10 TPMT ANKRD35 QDPR APMAP PPP1R8 COA6 PSTK TOMM34 PPIL2 CENPS RTCA SPATA2 MKNK1 TTN NKX3-2 DVL1 SUPT4H1 REXO2 ABHD17A GTF2B YIPF3 TAMM41 ATP6V0E1 LIN37 KHSRP PTDSS1 MRPL30 PEX39 TBCA RPL34 GGT7 CEP85 SLC25A4 DGCR2 GOT2 TMLHE TMIE ID3 GYPC ITGAE GORAB SLC35A2 MIMS2 CWC15 KLF6 TSPAN3 DNTTIP1 EIF5AL1 KRABD1 EID2 RAMAC UBAC1 PRKCH RFX7 CIBAR1 PTRHD1 CABCOCO1 BPNT1 ANAPC11 MIEN1 CREM HOXA10 PEA15 CAPN10 FSCN1 UQCRB SIGMAR1 POP5 TTC1 EMC7 MPP3 NDUFB9 PIAS3 NDUFB1 S100B MICU2 PSMB3 SNRNP35 CHCHD7 RAB5A ABHD11 NDUFB3 BTBD6 ZCCHC24 OGFOD3 LYAR PSMC5 LSM4 SKIC8 NME7 ALG8 HNRNPA2B1 SPIN2B RPL26L1 NDUFA3 PTPMT1 TMEM254 PDCD2 PIGP TM2D2 SSBP1 CNIH4 BRME1 KLHL41 SQSTM1 GOLGA8B UBL5 UPK1B PRPSAP1 MRPL53 ATAT1 RPAIN ZC3HAV1L ANAPC16 LRPAP1 TM4SF1 CEP112 MRPL22 TAF9 SCP2 ARL3 ECHDC2 CSNK1G1 COMMD4 MYH10 TCTA UBE2E3 EIF2B1 COX7B HSPB6 HIGD1A TMEM131 AQP3 POLR2F NDUFA12 CD59 CDC42EP5 B3GALT6 MRPL27 RPS27L TXNL4A TRPT1 DYNLT1 MGME1 REPIN1 VPS29 NRG2 XKR8 LSM1 FTSJ1 PEDS1 CSNK2A3 MED19 UQCRFS1 TMCC1 POLR1G MANSC1 ITGB7 PSPH UCKL1 HSBP1 CSNK2B HARS2 ROM1 LGMN RNF126 HIF1AN AVEN ANKRD39 ANKRD49 NELFA SLC25A17 CACNA2D4 SMAGP BAZ1B NME1 LYSMD2 PSMA2 USP21 ILF2 CTDNEP1 LSM10 TRIM3 STEAP4 RPL4 SLC7A6 EEF1AKMT3 SAP25 ATP5MF IDNK SAP18 MIS18A C17orf58 NDUFC1 PDE6D FGFR1 HTRA2 PKDCC ZNF503 MBTPS1 RBM48 COA8 PRPF39 RTN3 AOC2 PLCG1 TXNDC12 SLC37A4 SMARCB1 MTMR11 PPP2R1A PMM2 RPL12 GPAT2 OAZ1 CARD19 PPP1R11 GTF3C6 ABHD16A PIF1 MPV17 CKLF PPP2R5D ECH1 HVCN1 RPS3A HNRNPAB ATP6V1G1 ZFAND6 CCNL2 PTPN9 NGRN ALG12 HAAO SRD5A3 MRPS17 ABR ARPC1A TMEM70 MFSD1 COXFA4 TSPAN9 TMEM230 NUCB2 ARF3 TALDO1 RAB27A ADIPOR1 NUP62 RPL22 CHCHD2 HSD17B10 ATP5F1B C12orf76 FRMD8 SCRN1 SLC35B1 CMTM8 PLXNA3 TSLIG1 TRIM65 TMCO1 GLTP UBE2E2 PHF11 COQ9 NINJ2 KEAP1 GET1 SNU13 PSMB4 SAYSD1 ARL16 PPP2CB FAM177A1 RPL37A PSAP BLOC1S4 VPS26B NBPF10 COX7A2 IFITM2 LIPT1 WDTC1 RBAK TM2D3 TMEM18 TRIM8 RAP1A MCM3 AFMID RTRAF KLHDC9 IFT43 PSMA4 LRP10 CTTN HDDC2 NDUFC2 C16orf95 MRPS14 KBTBD4 TMEM100 PRPS1 ALMS1 KCTD2 MRPL36 IRF9 SCG5 EMC8 GRHPR DYNLT2B ISCU POMP SNUPN TXNDC15 HMGN4 NDUFS4 NDUFA1 LDLRAP1 AP4B1 ASH2L PDCD6 PSMB5 DYRK4 ASB3 CEP20 TMEM50B HNF1A COPS4 SMAD4 ATP5MG ARPC3 CLEC16A NDUFB6 TCTN1 C9orf40 IFI27L2 ZDHHC8 RNH1 RIDA CAMKMT COPS9 IFT27 RPS13 DTD1 NME4 HOXD8 RNFT1 MEAF6 FBXL12 HPS1 LIN7B GGH FBXO4 CYTH2 PLGRKT PSMB7 CMTM7 NOMO1 CLPB HNRNPA0 KRTCAP3 SUB1 DNAJA3 RAB2B RBX1 MOCS2 TNRC6B ATP5PD RAB40C CFB NUDCD2 NEIL2 FKBP1A PMP22 CRELD2 RPS16 SUSD3 MRPL16 CHAMP1 PEF1 POLR2K TTC8 ACOT13 TMEM14A DUT THOC7 HIGD2A HAPLN3 NIT2 RPLP2 MAU2 RPL5 TM2D1 ZNF69 OCIAD2 SAAL1 HTATIP2 PSMD10 PUS1 TRMT10B SERGEF CALML4 NCSTN DNAJC19 MRPL32 PCSK1N UQCR10 SURF2 C7orf25 UBP1 SPTSSA PHF5A TBCB METTL17 CTNNBIP1 RAB40B TIMM23 C19orf53 SKP1 IFNGR2 SRSF8 NANOS1 PSMD2 MED18 PDPR YIPF2 SNRPE ATP5MK RHOJ MEA1 BEGAIN SUMF1 ATP6V1E1 CDK2AP1 ACTG1 PRNP NUP42 IER3IP1 NFU1 SLC25A42 NECAP2 RPS10 NUBP1 NT5C3B MIER2 EIF3K NDUFB4 ROMO1 PSME2 PSMG2 TMA7 UFD1 PDHB ADPGK PRDX3 MRPL46 CCDC18 RPIA COMMD6 TMEM35B IBA57 SDHAF2 SPACA9 TRAPPC3 VKORC1 NEK9 PPIC PCBP2 DNPH1 RHPN2 S100A10 MRPS16 TSFM GTF2A2 SAMM50 MGAT4B TSTD1 FKBP2 SRF HSPA1A TRIM11 GMEB1 NDUFA6 STK25 DHRS7 PREB PRELID3A MRPL34 ATP5F1A RAP1B NAAA HSPE1 TRADD NFYB PITPNB RPL31 CAPN2 GPHRA CSNK1G2 NDUFA5 SMIM20 TKFC ATP6V1F HMGN3 IFI6 FADS1 FAHD2A SLC38A6 CDO1 PCBD1 MBD2 FGFBP2 SDCCAG8 RSRC1 ZNG1A CEP295 PPARA PPP1R7 THAP10 TATDN1 BBS5 PCDHGB6 TBC1D13 SMIM11 CHURC1 POP4 ZSWIM7 CDPF1 DCTN6 RPS12 C2orf68 BOLA3 PEX2 RNASEH2C SETD2 RNF44 EIF1AX NUMB TSPAN6 RPS23 NDUFB2 MRPL33 ARHGAP1 MAGEH1 MZT2B RPL35A CDKL5 TRAPPC4 YTHDF1 SDHB COX5A WFDC1 CTBP1 ERAL1 CPNE2 MAGOH PRRX2 C6orf136 SRP68 UQCR11 COX5B TMEM165 NUDT5 OXA1L MITD1 CHCHD10 MLLT11 SLC10A3 NPM3 USB1 EIF4E EMC10 MRPL21 EEF1E1 PCNP HEBP1 NAGK SMAP2 YPEL5 COPS8 CLCF1 CIAO2B ENTR1 MTLN NAT9 NSUN7 SYTL4 COPRS RPP40 UBE2F HYKK MLF2 TIMP1 C19orf12 CALM3 QRICH1 PYROXD2 BEX3 RAB3A MORN2 AGA ATP5PO METTL3 PSMA1 MTG2 SF3B6 KCNIP2 FAM47E MRPL51 ZNF706 OCIAD1 CISD2 MAP6 CYP2R1 UNC50 METTL18 GALT TMEM109 PDCD2L ACOT8 SUPT7L GOLPH3 SIRT3 GMDS FAM168B TMEM258 NDUFAB1 TMEM126A ACTR10 FBXL17 CDCA4 SELENOK FLT3LG ZNF684 MRPS23 EFS LUM DPY30 LYRM9 LYPD3 BANP FBXO9 KLHDC2 TAF11 CSTB H2AZ1 CMAS CHMP5 SSB CHRDL2 YWHAE MFF TMEM9 RPSA2 MORF4L1 ZFP64 LRCH3 NEB DCTD LXN TMEM150A SLC26A11 PPP2R3C FAM89A DPP3 PRDX1 TOMM6 MTHFSD SNX12 CHKB STX1A SCCPDH CAMK2B VDAC1 AOAH RHBDF2 ESD GCA DRG2 RPS15 FBXL6 CHCHD4 SLC25A34 CALM2 ERLEC1 EBNA1BP2 CHEK2 SELENOS ATP6V1H TSPO RBIS COMMD3 AKAP11 EMC3 GON4L VPS37C LSM7 FKBP1B MORF4L2 RTF1 LYSET TUBGCP3 OS9 POLE3 RPL38 LAMTOR5 TCEA3 CUL1 CBX1 REEP4 SPMIP4 DCN GSTK1 GPATCH2L SRPX C1orf162 PNKP MAPKBP1 ST7L JAM3 TOMM5 MRPL48 LINGO1 POLR2J NARS1 PPP6C CNMD AKT1 VCF1 LENG9 RBMX BORCS7 PGRMC2 MSTO1 PLBD1 PIP4P2 ZDHHC4 SMIM26 GLB1L3 CYSTM1 MAN1B1 ARHGEF10L APH1A SPCS2 TP53I11 TMEM187 PSMG3 DHRS11 NIPSNAP2 MRPL1 DAZAP2 B4GALT7 RAB11A RGS19 GNB1 PFDN2 SNRPD1 MTMR12 APLP2 C1S GNG11 TCERG1 TOMM40 CRYAB TNFSF12 ZNF688 THOC2 CZIB TMEM41B MZT2A CBX3 NDUFAF3 RASGEF1A BLVRA CDIPT CCT8 NR2C2AP GRPEL2 POLE4 RPS24 PTH1R PEX11B SLC39A4 POLR2C NOVA1 BMERB1 UBE2Z PPCS PSMG4 INTS8 RNF135 NDUFAF4 SMYD3 AKR1B1 FBXO3 PFN2 CD9 PFDN4 ZNHIT3 RPL27 MTRES1 TIMM17B TFG ALG14 CAMK2G SPTBN1 BOD1L1 HIKESHI PLEKHA3 C20orf96 PON2 ERCC6 ZNF839 AKR1A1 NDUFA8 FUNDC1 FXYD6 COX14 SWSAP1 UQCRQ RNF7 TRAPPC1 CAV2 NQO2 PHF10 JMJD8 CD81 DNAJC8 PDXDC1 GSTA4 GALNT18 PCMT1 PLP2 BARX2 RAB5C COX11 CAT UQCRH SRSF2 MIGA2 PRDX4 COMMD5 MRPS22 RAB15 RHNO1 TCEA2 HLA-A FANCL ZNF304 PPP1R21 ARRB2 PXMP4 TEX30 SPRYD4 SUMO3 ZIC1 PRMT5 LAPTM4A C9orf50 DUSP28 SLC25A44 FANCF TIMCC NDUFAF1 SNRPB2 ST7 UXT GLYR1 PHYH GTPBP3 SPCS1 PEBP1 SNX3 NDUFA2 ECRG4 CPNE1 ABHD8 STOML2 ZBED11 NAGLU GLDN TP53 DEPDC5 NDFIP1 RNASET2 COL9A3 RPS29 VARS2 LYRM4 GUCD1 ZNF598 EXOSC1 NEDD8 NIFK GABARAPL2 DNASE2 DALRD3 MGST3 PISD NELFCD CDK4 DNAJC15 PSMB6 SARAF MRPS6 DDX28 CSAD MTCH1 BTF3L4 TUBB2A MPP1 ARF4 PARL RPL35 SUCLG1 TMEM17 BRD3OS
